Gene lists read by software from the paper's tables and supplementary files (Rummagene). Names were converted to human gene symbols, whatever the organism studied; row order is not kept.

Genes (14): AKR1A1 AKR1B1 AKR1B10 AKR1B15 AKR1C1 AKR1C2 AKR1C3 AKR1C4 AKR1D1 AKR7A2 AKR7A3 KCNAB1 KCNAB2 KCNAB3
Column: v1.xml-Table_1-gene

Genes (13): AKR1A1 AKR1B1 AKR1B10 AKR1B15 AKR1C1 AKR1C2 AKR1C3 AKR1C4 AKR1D1 AKR1E2 AKR7A2 AKR7A3 KCNAB2
Column: v1.xml-Table_2-gene_name

Genes (6): AKR1B10 AKR1B15 AKR1C1 AKR1C2 AKR1C3 AKR1D1
Column: v1.xml-Table_5-human_AKR

Paper: PMC5241174
